Paper: PMC10888923
Source: Rummagene, which extracts columns of genes from supplementary tables. Genes are given as human symbols even where the study used another organism, and not in the table's order.

Column: media-1.pdf-2-RFX5
Genes (8): PSME3 CIITA HSPA4 NFYA CREB1 NFYC NLRC5 PSMA7

Column: media-1.pdf-2-TAPBP
Genes (5): NFYA HSP90AA1 PSMA7 CALR PSME2

Column: media-1.pdf-3-PSMA7
Genes (9): HSPA4 HSPA6 HSPBP1 IRF1 HSPA5 NLRC5 NFYC HSPA8 HSPA2
